Paper: PMC8326637
Source: Rummagene, which extracts columns of genes from supplementary tables. Genes are given as human symbols even where the study used another organism, and not in the table's order.

Column: sj-xlsx-1-imr-10.1177_03000605211029521.xlsx-tables3-Table_S3_Detailed_information_about_differentially_expressed_genes
Caption: sj-xlsx-1-imr-10.1177_03000605211029521 - Supplemental material for Identification of key genes in allergic rhinitis by bioinformatics analysis  Click here for additional data file
Genes (127): PTN CD96 KRT4 ATP6V0A4 NBPF4 GSTA2 LGALS7 C2 SLC39A8 HLA-DRB4 TMEM71 HLA-DRB1 CPA4 HGD TPTE2 DUOX2 SLC6A14 CYP24A1 CD69 MUC2 SLITRK6 CD36 NTRK2 CDH26 ST8SIA4 SLC34A2 HBA2 FCGBP SERPINB10 HLA-DRB5 SPRR2D LY6D CLC TM4SF1 CES1 GCNT4 CST2 ALOX15 BEST4 ASAH2 SERPINB2 CCL5 PTHLH CD274 SACK1D GCNT3 SH2D1B KRT13 FGFBP1 DNAH6 KCNJ16 ASAH2B TOX GPX8 CLCA1 SPRR1B HBA1 HBB AKR1C2 POSTN KRT6A SPRR2B NTS SLC28A2 MMP12 DNAAF1 HLA-DRB3 MUC13 TMA7 SPINK5 MAOB WDR74 FETUB METTL2B SERPINB3 EPC1 SERPINB4 CYP2E1 GBP4 HLA-DQB1 UPK1B S100A2 CSTA CD3G ITLN1 GBP3 CCL26 DYDC1 C3 TFF1 SLC9B2 EMP1 PRODH MUC5B VSIG1 IGH SERPINB13 CEP170 CD200R1 PHC1 TMEM212 GBP5 SKP1 ADTRP ANO1 CLDN22 DPP4 BCAT1 HLA-DPA1 CMYA5 SPIC CD44 SCEL CST1 TFF3 SPDEF CA2 NBPF6 SLC16A9 FN1 LGALS7B SPRR2F BAIAP3 FAM177B PHLDB2 SLC5A5 CPA3
